Paper: PMC6591304
Gene lists read by software from the paper's tables and supplementary files (Rummagene). Names were converted to human gene symbols, whatever the organism studied; row order is not kept.

Column: 41467_2019_10630_MOESM6_ESM.xlsx-Sheet1-Supplementary_Data_3_Lead_variants_for_novel_risk_loci_identified_in_DMFS_dentures_combined_meta-analysis
Caption: Table 2 and an extended table containing all variants is provided as Supplementary Data **3**  Supplementary Dataset 3
Genes (40): SALL1 NPEPPS ALKAL2 AAK1 PBX3 CRLF1 AMY1C EFNA5 KCNH8 KCNJ2 MTMR3 KRTCAP2 ALK ADCY3 HAO1 STAG1 FOXL1 TMEM219 DMRTA1 CA12 MC4R ITPKB BAHCC1 NEO1 FGF10 RBM5 OPA1 SYT14 KCNJ3 RHCG CDH9 WNT10A HDX CHRNA3 P2RY2 RARB ZNF804A MAMSTR SIRAL2 PRUNE2

Column: 41467_2019_10630_MOESM9_ESM.xlsx--Supplementary_Data_6_TissueXcan_results_for_combined_analysis_of_DMFS_dentures_passing_a_Bonferroni_correction; 41467_2019_10630_MOESM9_ESM.xlsx--Unnamed_1; 41467_2019_10630_MOESM9_ESM.xlsx--Unnamed_19
Caption: expression to impute gene transcription. First, tissue-specific predictions were generated using models trained in GTEx2**6**  Supplementary Dataset 6
Genes (220): HLA-DRA INKA1 ZKSCAN4 MPIG6B CBX1 H1-6 RAB8B RNF5 PGBD1 RPP21 ABHD16A ZSCAN23 HLA-C SNX22 POU5F1 KPNB1 PSMB8 PRRC2A HLA-DQB2 NEURL3 AAK1 ACSBG1 RASIP1 DMRTA1 HLA-DPA1 C6orf15 COPZ2 TRIM38 CFB LACTB MDC1 HMGN4 IL9 HOXB3 CCL28 DTNB STARD10 HLA-DMB PPP1R18 H1-3 IREB2 H2BC12 ATP13A4 C2 TSBP1 H2AC11 LY6G6C CNPPD1 ALK HLA-DQB1 RBM6 ABT1 SLC16A14 ZSCAN9 ZFP57 TM9SF4 VIL1 BAG6 C4A KCTD13 H2BC1 ZSCAN12 CNOT9 AGPAT1 IER3 SCAND3 SLC50A1 LTA MTMR3 USP37 TAP1 H1-2 GMPPB ZSCAN31 CNNM4 NRM THBS3 RFK BTNL2 SLC17A3 CDHR4 TRIM27 FUT2 NTN5 TRIM31 TRAIP LMAN2L HLA-E HFE LY6G5B ZNF311 BTN2A1 TCF19 OR2J3 H1-4 HLA-B BTN3A3 FNTB NPRL2 SFTA2 ZKSCAN3 ZSCAN26 AGER SKAP1 NFU1 NELFE RIBC2 GBA1 HLA-G CYP21A2 PSORS1C2 HLA-DQA1 CARMIL1 ZNF322 H3C4 PPT2 CCHCR1 DDR1 MUC22 NKAPL UBA7 SP2 HLA-DPB1 VWA7 MTX1 BTN3A2 HLA-A H4C3 PRSS16 ATP6V1G2 H2BC11 PPP4C TNXB ATF6B ADCY3 PSMA4 HLA-F RUSC1 TMEM219 FNDC4 DDX39B LST1 MUC1 MSH5 CSNK2B TBKBP1 PRR3 PBX3 GPANK1 RNF39 PSORS1C1 GCKR C6orf136 BRD2 MUCL3 OR2J2 CDSN BTN2A2 PNPO MRPS14 APH1B IZUMO1 BTN1A1 TRIM26 SLC44A4 H4C8 H3C12 NOTCH4 TRIM39 PRRT1 ZNF184 ENTREP3 FLOT1 NPIPB12 ASTL LY6G6F APOM HLA-DRB1 BTN3A1 HLA-DMA CA12 ABCF1 WHR1 DDAH2 DXO H4C11 CIMIP2C HSPA1B ADAM15 NPIPB11 TRIM15 MAPK3 RING1 RBM5 PBX2 GABBR1 PSMB9 OR2H2 MST1R ARAP1 STK36 SEMA3F VPS52 GFPT1 H2BC5 ZKSCAN8 MAMSTR RNF123 CLIC1 CAMKV POLR1H ZNF165 PITX1 RXRB TAP2 EFNA1 MOG INO80E SLC17A4 C4B
